Paper: PMC12329972
Gene lists read by software from the paper's tables and supplementary files (Rummagene). Names were converted to human gene symbols, whatever the organism studied; row order is not kept.

Column: 12967_2025_6926_MOESM2_ESM.xlsx-Sheet1-Unnamed_2; 12967_2025_6926_MOESM2_ESM.xlsx-Sheet1-Unnamed_12
Genes (20): EEF2, AP2A1, HSP90B1, MYO1E, UPF1, VCL, HSP90AA1, KRT2, KRT75, SFPQ, KRT9, ACTN4, KRT10, ACTN1, ALB, KRT5, NUCLEOLIN, KRT1, HSP90AB1, NEK9
